Paper: PMC11347586
Gene lists read by software from the paper's tables and supplementary files (Rummagene). Names were converted to human gene symbols, whatever the organism studied; row order is not kept.

Column: 41598_2024_67165_MOESM1_ESM.docx-0-Cytokine; 41598_2024_67165_MOESM1_ESM.docx-1-Cytokine; 41598_2024_67165_MOESM1_ESM.docx-2-Cytokine; 41598_2024_67165_MOESM1_ESM.docx-3-Cytokine
Genes (10): CSF3, IL10, IL13, IL2, IL4, IL5, IL6, IL7, IL9, TNF
